Paper: PMC5783496
Source: Rummagene, which extracts columns of genes from supplementary tables. Genes are given as human symbols even where the study used another organism, and not in the table's order.

Column: mmr-17-02-2817.nxml--Gene
Caption: Screening of nuclear DNA genes with SNP featuresATPIF1MECRHMGCLMRPS15ATPAF1SDHBALDH4A1
Genes (7): MRPS15, ATP5IF1, SDHB, ALDH4A1, ATPAF1, MECR, HMGCL
